Paper: PMC10929841
Source: Rummagene, which extracts columns of genes from supplementary tables. Genes are given as human symbols even where the study used another organism, and not in the table's order.

Column: aging-16-205577-s003.docx-0-Gene_Symbol
Genes (286): SCUBE1, CRACD, RYR2, SPINT1, MACROD2, TENM1, SCN5A, PAMR1, FGL2, NR4A2, IGSF8, H4C8, SLC1A2, BIRC3, STAT1, CCDC68, YPEL2, RELB, LYPD3, RAB27B, H4C15, NR4A3, TLL2, L1CAM, CD40, LIPG, ZSCAN18, CNTNAP2, GGT1, DUSP4, SPRY1, SDK2, SLCO2B1, C11orf96, CXCL1, AKAP6, CYP26B1, ENPP4, PCDHB14, SHC2, CMKLR1, GABARAPL1, TCIM, RAP1GAP, CXCL2, STC1, PCSK6, SRGAP3, FER1L6, CNNM1, PBXIP1, H2AC6, PLEKHA6, ADCY8, CST4, CDNF, NPTXR, SCN4B, BMP2, CNTN4, CFAP70, PDE4C, H2BC21, CST2, AMPD3, SLC16A6, EEF1A2, GDF15, FOSB, ATF3, CTSS, DLG2, FBXL16, HID1, LYNX1, TAC3, C1orf226, MMP12, CCDC170, FYB1, CCL5, GPC4, PDK4, GRK4, ARHGAP27, RASL10B, SYNGR1, RIPOR2, SGIP1, DNAH5, FGD4, PLEKHH2, H1-2, SH3BGRL2, UBE2QL1, TG, CYP1A1, SNCA, H2BC5, ITGB6, FBXO32, PLAT, STOM, CCND2, SLC4A7, CPT1B, PROS1, TRABD2B, GDPD1, TMEM38A, LPAR3, SELENOP, H2AC19, AMY2B, CX3CL1, CRELD1, SHC4, TSPAN11, SVIL, RRAGD, PGAM2, LEF1, RASL12, CACNB4, SLC44A3, KYNU, SDK1, BDKRB2, RENBP, SOD2, CCL2, ACKR3, CTSK, CCK, TMEM59L, SLC6A15, DRC11, NAP1L2, H3C4, CPE, CLCA2, IQGAP2, CXCL14, GPRC5C, TLCD4, NFKBIZ, ZNF610, PARD6G, NOTCH3, TNFSF13B, ADGRB1, ZNF667, DTNA, CFH, H4C14, LIF, DOCK8, NPTX1, ABCA9, KCNK12, PLPP2, P3H2, KCNK1, ADSS1, TANC1, HHAT, PTCHD4, FAXDC2, KCNH6, CAMK1D, TRIM74, ACER2, NSG1, TMEM8B, P2RX6, HSF4, TMEM178A, RFTN2, TMEM150C, FAM43A, KCNJ2, MGAT3, H2BC12, TMOD1, NEK10, CA11, AKR1B10, FGF13, AKR1B1, RRAD, CP, ABCC4, CCL20, DAPK2, TMEM140, KIAA1671, TNFRSF10C, GALNT5, WFS1, MAP2, KLHL24, LYPD5, FANK1, OBSCN, QPRT, C3, SYNGR3, TMEM225B, AOC2, OVGP1, KCNC3, ADAM28, SERPINI1, TPCN1, PLA2G4C, PCDHA4, PCDHGB1, KNDC1, ATP6V0D2, CD36, RGS11, PLPPR3, TMEM74B, RND3, ADGRL1, MMP3, TMEM217, CST1, PCSK5, TMEM229B, HSD11B1, CCR7, CREBRF, SHANK1, ENPP5, BEX4, CELSR3, RAB43, NTNG2, IGFBP2, KCNJ6, PRKN, C1QTNF1, CXCL8, RIPOR3, SEZ6L2, H2AC18, ATP8B4, F11R, ALPK3, SESN3, NEB, IFITM10, HERC5, ALS2CL, PEG3, SMIM10L2B, HGD, SLC2A12, ADGRB2, CHI3L1, DHX58, HPSE2, LPAR2, TSLP, MCTP2, TSHZ2, TMEM132A, ANKRD29, PCDHB16, PPFIA3, SLC6A12, CD82, VCAM1, ROBO2, SAT1, CXCL5, APOD, ANKRD24, GCNT3, AZIN2, FBXO2, GPNMB, HK2, SQSTM1, SLC7A8

Column: aging-16-205577-s003.docx-0-Ensembl_gene_ID
Genes (282): CRACD, ADAM28, SPINT1, GPNMB, SLC16A6, FGF13, PTCHD4, CRELD1, OBSCN, HERC5, WFS1, SDK2, NEK10, HSD11B1, CDNF, SESN3, ADCY8, RIPOR2, CCL20, PBXIP1, H2BC21, GPC4, DLG2, CNTNAP2, H2BC5, SVIL, DRC11, NR4A2, PLAT, CAMK1D, CPE, HID1, ATP6V0D2, SNCA, ALS2CL, P3H2, RELB, SGIP1, PCDHB16, VCAM1, NSG1, TNFRSF10C, SLC1A2, SLC7A8, CD82, C1orf226, ENPP4, ZSCAN18, LYPD3, SH3BGRL2, HGD, AMPD3, SERPINI1, CPT1B, SLC44A3, HPSE2, ENPP5, PCSK6, SMIM10L2B, NOTCH3, FGL2, PLPP2, RIPOR3, FAXDC2, FAM43A, PDE4C, H4C8, GDPD1, KCNC3, DAPK2, NAP1L2, KCNJ6, RYR2, SLCO2B1, AKR1B10, RAB27B, ADGRB1, CD36, ROBO2, AKAP6, STAT1, APOD, F11R, SLC2A12, SLC6A15, KCNK12, CFAP70, NR4A3, PDK4, H4C14, UBE2QL1, H3C4, IQGAP2, PROS1, CXCL5, C3, LIPG, FOSB, H2AC6, CYP26B1, TMEM38A, PLEKHH2, PARD6G, BIRC3, ANKRD24, TMEM132A, TMEM217, RND3, PRKN, GCNT3, SDK1, KIAA1671, MMP3, DOCK8, ATF3, C11orf96, IGSF8, CCDC170, BEX4, EEF1A2, ACER2, ADGRB2, BMP2, ABCC4, FYB1, CTSK, CXCL14, STOM, SHC2, RRAGD, LPAR2, TRIM74, TMEM59L, CHI3L1, CELSR3, MACROD2, ATP8B4, RAB43, CMKLR1, TMEM74B, SCN5A, CREBRF, TRABD2B, TSLP, KCNH6, CX3CL1, PCDHA4, LYPD5, CCDC68, ADSS1, DUSP4, ACKR3, TANC1, TG, FBXO32, NFKBIZ, DNAH5, NPTXR, GRK4, CXCL1, RASL12, LIF, CCR7, FANK1, NTNG2, LYNX1, HSF4, RRAD, RASL10B, GGT1, P2RX6, CST1, CST2, SEZ6L2, LEF1, BDKRB2, SELENOP, MMP12, TMEM140, TMEM229B, RGS11, FBXL16, SPRY1, TSPAN11, TLL2, ALPK3, L1CAM, CCL2, CD40, TMOD1, CCL5, TPCN1, CFH, ABCA9, KCNK1, GPRC5C, RAP1GAP, GABARAPL1, OVGP1, ARHGAP27, SCUBE1, MAP2, LPAR3, PEG3, TCIM, RFTN2, PCDHB14, PAMR1, ITGB6, AMY2B, TENM1, ZNF610, TAC3, CNTN4, IFITM10, AZIN2, SYNGR1, GALNT5, QPRT, GDF15, H4C15, HHAT, STC1, SYNGR3, MGAT3, TSHZ2, SLC4A7, PGAM2, SCN4B, PCDHGB1, TNFSF13B, SLC6A12, CACNB4, C1QTNF1, KCNJ2, ZNF667, IGFBP2, DTNA, H2BC8, SHC4, CCND2, YPEL2, PLEKHA6, NEB, RENBP, CTSS, ADGRL1, CCK, SQSTM1, AOC2, H2BC4, FBXO2, CYP1A1, SRGAP3, KYNU, FER1L6, HK2, TMEM178A, ANKRD29, SAT1, MCTP2, H2BC12, CP, SHANK1, PPFIA3, TMEM150C, KLHL24, CXCL2, TMEM8B, KNDC1, PCSK5, AKR1B1, CLCA2, DHX58, CA11, PLA2G4C, FGD4, CNNM1, CXCL8, CST4, H1-2, NPTX1
